Paper: PMC11836123
Source: Rummagene, which extracts columns of genes from supplementary tables. Genes are given as human symbols even where the study used another organism, and not in the table's order.

Column: 41598_2025_90362_MOESM1_ESM.docx-0-Unnamed_0
Genes (9): C3, C4A, CD1A, CD4, F3, F7, F8, SLC10A4, SLC25A5
